Paper: PMC8233749
Gene lists read by software from the paper's tables and supplementary files (Rummagene). Names were converted to human gene symbols, whatever the organism studied; row order is not kept.

Column: jpm-11-00568.nxml--Biomarker
Caption: The characteristics of the included studies are shown in **Table 1**  Summary of descriptive characteristics of included studiesp16TIMP3CD44HOXA9ECADp16+RASSF1A+DAPK1DCCPCQAP5’ZNF14RASSF1αP16ZNF582TRHNID2EDNRB
Genes (11): CD44 CDH1 CDKN2A DCC EDNRB HOXA9 NID2 TIMP3 TRH ZNF14 ZNF582
